Source: Rummagene, which extracts columns of genes from supplementary tables. Genes are given as human symbols even where the study used another organism, and not in the table's order.

Genes (12): COL3A1, COL1A2, MMP3, TAGLN, COL1A1, MMP2, MMP1, SERPINB2, TIMP1, GAPDH, TNFRSF12A, SPARC
Column: mmr-22-06-4589.nxml--Gene
Caption: expression between untreated and treated samples, with 178 genes exceeding this (Fig. 3A and **Table II**)  Genes differentially expressed in treated and untreated HSFsGeneAKR1C1DDX60MX2IFITM1MT2ASTC1PID1SAMD9SQSTM1ANGPTL4PITPNC1SLC5A3DDX58HSPA1AIL6DUSP5CXCL1IER3TNFAIP6GNG11HMOX1JARID2NPC1ABL2FOSL1ITPRIPFGF5NT5EKLHL21PTGS1PARP12DCBLD2PLSCR1PRDM1PDGFDSPARCFIBINRCAN2COL5A1WISP1NEDD9COL15A1DAPK1KIF26BCOL1A2SORT1SGCDCARMNCTGFVCANACTA2STARD4-AS1PRUNE2PODNNTN4VSIRALDH1B1TNFRSF19FBN1NTN1RDH10RNF150THY1CNN2APCDD1DIO2ALPK2

Genes (67): CMPK2, ADAM33, SERPINH1, IFIT2, ITIH5, GADD45B, CXCL8, ESM1, GAS6, IFIH1, IFIT3, MMP10, DUSP6, RSAD2, DUSP4, ITGA2, GLT8D2, RHOBTB1, PHLDA1, LRIG3, CCL2, TP53I11, IFI44L, OAS3, SLIT3, CCDC80, OASL, SERAC1, MX1, HERC6, COL5A2, TENM2, TFPI2, CXCL3, IFI6, PTGS2, CXCL5, PLIN2, TNFRSF11B, ADAMTSL1, IL1B, MMP3, TMEM158, LOXL4, PODXL, FBLN1, SERPINB2, THBD, MYL9, MMP12, IFIT1, DHCR24, FBLN2, COL8A1, OAS1, IL24, PTGES, PYCR1, INHBB, ISG15, COMP, CDCP1, MMP1, ANGPT1, NAMPT, BMP2, PDE1C
Column: mmr-22-06-4589.nxml--Unnamed_0

Genes (63): FBN2, HMGA2, AKR1C1, GFRA1, EFEMP1, OAS2, CXCL1, RND3, IL11, LMOD1, OXTR, SVEP1, MFAP5, COL12A1, ELN, IFI27, TNFAIP6, DUSP5, COL11A1, IGFBP5, COL1A1, POSTN, DKK2, DUSP10, DPT, SLC5A3, FAM167A, HSPA1B, ANGPTL4, IER3, TAGLN, SPRY2, SYNPO2, CHN1, DDX60, PID1, TNFAIP3, SAT1, SAMD9, NREP, COL3A1, IFI44, INHBA, IFITM1, STC1, WNT2, ITGBL1, SQSTM1, RIGI, LMCD1, MT2A, ITGA11, HMCN1, MFAP4, MX2, PITPNC1, LIF, HSPA1A, CNN1, IL6, TBX3, MXRA5, ID1
Column: mmr-22-06-4589.nxml--Unnamed_4

Genes (65): KIF26B, SAMD9, VCAN, AKR1C1, RCAN2, ITPRIP, NEDD9, CNN2, DUSP5, KLHL21, PID1, ALPK2, FBN1, JARID2, MX2, VSIR, SORT1, RDH10, PODN, HSPA1A, RNF150, COL1A2, TNFAIP6, TNFRSF19, CCN4, DAPK1, CXCL1, PLSCR1, CCN2, NPC1, RIGI, SPARC, IL6, IER3, COL15A1, PARP12, STC1, PRDM1, APCDD1, DDX60, ABL2, NT5E, GNG11, HMOX1, PDGFD, MT2A, PITPNC1, SLC5A3, SGCD, FIBIN, ANGPTL4, COL5A1, DCBLD2, PTGS1, ALDH1B1, THY1, SQSTM1, DIO2, ACTA2, PRUNE2, NTN4, FGF5, NTN1, IFITM1, FOSL1
Column: mmr-22-06-4589.nxml--Unnamed_8

Paper: PMC7646840
